Source: Rummagene, which extracts columns of genes from supplementary tables. Genes are given as human symbols even where the study used another organism, and not in the table's order.

Genes (35): ABL1, BCL6, CCL2, CD4, CD5, CEACAM1, CX3CR1, DNM1, DNM2, EBF1, EOMES, ETS1, FLT3LG, GATA3, GNRH1, IFNG, IL13, IL2, IL21, IL4, IL7, JAK3, LTB, MBD2, MCM4, NCR3, PRDM1, PTEN, SPI1, STAT1, STAT3, STAT4, TBX21, TCF3, XBP1
Column: oncotarget-07-50914-s002.xlsx-Table_S5-Supplementary_Table_S5_Primer_list_for_Real-Time_RT-PCR
Caption: as the double-stranded DNA-specific fluorescent dye (Bio-Rad, CA, USA) (Supplementary Table 2, 3, and **5**)

Paper: PMC5239447
